Paper: PMC9794594 (part 1 of 8)
Source: Rummagene, which extracts columns of genes from supplementary tables. Genes are given as human symbols even where the study used another organism, and not in the table's order.

Column: DataSheet_1.xlsx-ST-B-Suplimentary_Table_B-All_markers_for_identifying_ssGSEA_score_analysis
Caption: 2021. For the ICGC-Pancreatic Cancer - Australia (ICGC-PACA-AU) cohort, data were obtained from the **Supplementary Material**  Click here for additional data file
Genes (10): BACH2, BANK1, BLK, BTLA, CD79A, CD79B, FCRL1, FCRL3, HVCN1, RALGPS2

Column: DataSheet_1.xlsx-ST-B-Unnamed_1
Caption: 2021. For the ICGC-Pancreatic Cancer - Australia (ICGC-PACA-AU) cohort, data were obtained from the **Supplementary Material**  Click here for additional data file
Genes (6): CTLA4, FOXP3, GPR15, IL32, IL4, IL5

Column: DataSheet_1.xlsx-ST-B-Unnamed_3
Caption: 2021. For the ICGC-Pancreatic Cancer - Australia (ICGC-PACA-AU) cohort, data were obtained from the **Supplementary Material**  Click here for additional data file
Genes (9): CD68, CLEC5A, CYBB, FUCA1, GPNMB, HS3ST2, LGMN, MMP9, TM4SF19

Column: DataSheet_1.xlsx-ST-B-Unnamed_4
Caption: 2021. For the ICGC-Pancreatic Cancer - Australia (ICGC-PACA-AU) cohort, data were obtained from the **Supplementary Material**  Click here for additional data file
Genes (9): EVI2B, HSD17B11, KDM6B, MEGF9, MNDA, NLRP12, PADI4, SELL, TRANK1

Column: DataSheet_1.xlsx-ST-B-Unnamed_6
Caption: 2021. For the ICGC-Pancreatic Cancer - Australia (ICGC-PACA-AU) cohort, data were obtained from the **Supplementary Material**  Click here for additional data file
Genes (10): CLEC4C, CXCR3, GZMB, IL3RA, IRF7, IRF8, LILRA4, PHEX, PLD4, PTCRA

Column: DataSheet_1.xlsx-ST-B-Unnamed_8
Caption: 2021. For the ICGC-Pancreatic Cancer - Australia (ICGC-PACA-AU) cohort, data were obtained from the **Supplementary Material**  Click here for additional data file
Genes (11): CD40, CD58, CD70, ICOSLG, SLAMF1, TNFSF14, TNFSF15, TNFSF18, TNFSF4, TNFSF8, TNFSF9

Column: DataSheet_1.xlsx-ST-B-Unnamed_9
Caption: 2021. For the ICGC-Pancreatic Cancer - Australia (ICGC-PACA-AU) cohort, data were obtained from the **Supplementary Material**  Click here for additional data file
Genes (13): CD2, CD226, CD27, CD28, CD40LG, ICOS, SLAMF1, TNFRSF18, TNFRSF25, TNFRSF4, TNFRSF8, TNFRSF9, TNFSF14

Column: DataSheet_1.xlsx-ST-B-Unnamed_10
Caption: 2021. For the ICGC-Pancreatic Cancer - Australia (ICGC-PACA-AU) cohort, data were obtained from the **Supplementary Material**  Click here for additional data file
Genes (5): CD274, LGALS9, NECTIN3, PDCD1LG2, VSIR

Column: DataSheet_1.xlsx-ST-B-Unnamed_11
Caption: 2021. For the ICGC-Pancreatic Cancer - Australia (ICGC-PACA-AU) cohort, data were obtained from the **Supplementary Material**  Click here for additional data file
Genes (10): BTLA, CD160, CD244, CD274, CTLA4, HAVCR2, LAG3, LAIR1, TIGIT, VSIR

Column: DataSheet_1.xlsx-ST-B-Unnamed_12
Caption: 2021. For the ICGC-Pancreatic Cancer - Australia (ICGC-PACA-AU) cohort, data were obtained from the **Supplementary Material**  Click here for additional data file
Genes (10): DDX4, IFIT1, IFIT2, IFIT3, IRF7, ISG20, MX1, MX2, RSAD2, TNFSF10

Column: DataSheet_1.xlsx-ST-B-Unnamed_15
Caption: 2021. For the ICGC-Pancreatic Cancer - Australia (ICGC-PACA-AU) cohort, data were obtained from the **Supplementary Material**  Click here for additional data file
Genes (20): HFE, HLA-A, HLA-B, HLA-C, HLA-DMA, HLA-DMB, HLA-DOA, HLA-DOB, HLA-DPA1, HLA-DPB1, HLA-DQA1, HLA-DQA2, HLA-DQB1, HLA-DQB2, HLA-DRA, HLA-DRB1, HLA-DRB5, HLA-E, HLA-F, HLA-G

Column: DataSheet_1.xlsx-ST-B-Unnamed_16
Caption: 2021. For the ICGC-Pancreatic Cancer - Australia (ICGC-PACA-AU) cohort, data were obtained from the **Supplementary Material**  Click here for additional data file
Genes (212): ACRBP, ACTL8, ADAM2, ADAM29, AKAP3, AKAP4, ANKRD45, ARMC3, ARX, ATAD2, BLTP2, BRDT, CABYR, CAGE1, CALR3, CBLL2, CCDC110, CCDC33, CCDC62, CCDC83, CCNA1, CEP290, CEP55, CIMAP1A, CNOT9, COX6B2, CPXCR1, CRISP2, CSAG1, CSAG2, CT45A1, CT45A2, CT45A3, CT45A5, CT45A6, CT47A1, CT47A10, CT47A11, CT47A2, CT47A6, CT47A7, CT47A9, CT47B1, CT55, CT83, CTAG1B, CTAG2, CTAGE1, CTCFL, CTNNA2, DCAF12, DDX43, DDX53, DKKL1, DMRT1, DNAJB8, DPPA2, ELOVL4, EPPIN, FAM133A, FANCA, FATE1, FBXO39, FMR1NB, FTHL17, GAGE1, GAGE12D, GAGE12F, GAGE12J, GAGE13, GAGE2A, GPAT2, GPATCH2, HEMGN, HORMAD1, HORMAD2, HSPB9, IGSF11, IHO1, IL13RA2, IMP3, KDM5B, KIF20B, KIF2C, KNL1, LDHC, LEMD1, LIPI, LUZP4, LY6K, LYPD6B, MAEL, MAGEA1, MAGEA10, MAGEA11, MAGEA12, MAGEA2, MAGEA3, MAGEA4, MAGEA6, MAGEA8, MAGEA9B, MAGEB1, MAGEB2, MAGEB3, MAGEB4, MAGEB6, MAGEC1, MAGEC2, MAGEC3, MIA2, MORC1, NLRP4, NOL4, NR6A1, NUF2, NXF2, NXF2B, ODF1, ODF2, ODF4, OIP5, OTOA, PAGE1, PAGE2, PAGE2B, PAGE3, PAGE4, PAGE5, PASD1, PBK, PIWIL1, PIWIL2, PLAC1, POTEA, POTEB3, POTEC, POTED, POTEE, POTEG, POTEH, PRAME, PRM1, PRM2, PRSS50, PRSS54, PRSS55, PTPN20, RBM46, REC114, RGS22, RNF17, ROPN1, SAGE1, SEMG1, SLCO6A1, SPA17, SPACA3, SPAG1, SPAG17, SPAG4, SPAG6, SPAG8, SPAG9, SPANXA2, SPANXB1, SPANXC, SPANXD, SPANXN1, SPANXN2, SPANXN3, SPANXN4, SPANXN5, SPATA19, SPEF2, SPMAP2, SPO11, SSX1, SSX2, SSX3, SSX4, SSX5, SSX7, SYCE1, SYCP1, TAF7L, TDRD1, TDRD6, TEKT5, TENT5D, TEX101, TEX14, TEX15, TFDP3, TMEFF1, TMEFF2, TMEM108, TMPRSS12, TPPP2, TPTE, TSGA10, TSPY1, TSPY2, TSPY3, TSSK6, TTK, TULP2, XAGE1B, XAGE2, XAGE3, XAGE5, ZNF165

Column: DataSheet_1.xlsx-ST-B-Unnamed_17
Caption: 2021. For the ICGC-Pancreatic Cancer - Australia (ICGC-PACA-AU) cohort, data were obtained from the **Supplementary Material**  Click here for additional data file
Genes (16): B3GAT1, CD1A, CD247, CD68, CD8A, CSF2, CSF3, CXCR5, ENG, FOXP3, IL17A, IL3RA, MS4A1, PDPN, PTPRC, TPSB2

Column: DataSheet_1.xlsx-ST-B-Unnamed_18
Caption: 2021. For the ICGC-Pancreatic Cancer - Australia (ICGC-PACA-AU) cohort, data were obtained from the **Supplementary Material**  Click here for additional data file
Genes (70): ACP5, ACSL4, ADAT2, ADPRH, AHCYL1, ANKRD10, BATF, BCL2L1, CADM1, CASP1, CCR8, CD177, CD274, CHRNA6, CHST2, CHST7, CSF1, CSF2RB, CTLA4, CTSC, ENTPD1, ERI1, ETV7, FKBP1A, GCNT1, GRSF1, HS3ST3B1, HSDL2, HTATIP2, ICOS, IKZF2, IL12RB2, IL1R1, IL1R2, IL21R, JAK1, KSR1, LAPTM4B, LAX1, LAYN, LEPROT, LIMA1, LTA, LY75, MAGEH1, NAB1, NDFIP2, NETO2, NFAT5, NFE2L3, NPTN, PTPRJ, RNF145, RRAGB, SLC35F2, SOCS2, SSH1, SSTR3, TFRC, THADA, TIGIT, TMEM184C, TMPRSS6, TMT1A, TNFRSF18, TNFRSF4, TRAF3, VDR, ZBTB38, ZNF282

Column: DataSheet_1.xlsx-ST-B-Unnamed_19
Caption: 2021. For the ICGC-Pancreatic Cancer - Australia (ICGC-PACA-AU) cohort, data were obtained from the **Supplementary Material**  Click here for additional data file
Genes (47): ADORA2A, BTLA, BTNL2, CD160, CD200, CD200R1, CD244, CD27, CD274, CD276, CD28, CD40, CD40LG, CD44, CD48, CD70, CD80, CD86, CTLA4, HAVCR2, HHLA2, ICOS, ICOSLG, IDO1, IDO2, KIR3DL1, LAG3, LAIR1, LGALS9, NRP1, PDCD1, PDCD1LG2, TIGIT, TMIGD2, TNFRSF14, TNFRSF18, TNFRSF25, TNFRSF4, TNFRSF8, TNFRSF9, TNFSF14, TNFSF15, TNFSF18, TNFSF4, TNFSF9, VSIR, VTCN1

Column: DataSheet_1.xlsx-ST-B-Unnamed_20
Caption: 2021. For the ICGC-Pancreatic Cancer - Australia (ICGC-PACA-AU) cohort, data were obtained from the **Supplementary Material**  Click here for additional data file
Genes (118): ACAP1, ARHGAP15, ARHGAP25, ARHGAP30, ARHGAP9, CCL5, CCR2, CCR7, CD2, CD247, CD27, CD28, CD38, CD3D, CD3E, CD3G, CD40, CD48, CD52, CD53, CD6, CD79A, CD86, CD8A, CFH, CFHR1, CLEC2D, CORO1A, CSF2RB, CST7, CYBB, DOCK11, DOCK2, DOK2, EVI2B, F5, FCRL3, FCRL5, FYB1, GIMAP4, GIMAP5, GIMAP6, GIMAP7, GLYR1, GPR171, GPR18, GPSM3, GZMK, HCLS1, HCST, ICOS, IFFO1, IKZF1, IL10RA, IL16, IL2RB, IL2RG, IL7R, INPP5D, IRF4, ITGA4, ITK, ITM2C, KLHL6, KLRD1, KLRK1, LAT, LAX1, LCK, LCP2, LILRB1, LPXN, LY9, MAL, MFNG, MPEG1, MS4A1, MS4A6A, MZB1, NCF4, NCKAP1L, NLRC3, P2RY8, PAG1, PARVG, PAX5, PIK3CD, PLAC8, PLEK, PRKCB, PRKCQ, PTPRC, PTPRCAP, PVRIG, RIPOR2, SASH3, SELL, SELPLG, SEPTIN6, SH2D1A, SIRPG, SIT1, SLAMF1, SLAMF6, SPNS1, STAT4, STK10, TBC1D10C, TBX21, TCL1A, THEMIS2, TIGIT, TNFRSF4, TRAF3IP3, TRAT1, VAMP5, XCL1, XCL2

Column: DataSheet_1.xlsx-ST-B-Unnamed_21
Caption: 2021. For the ICGC-Pancreatic Cancer - Australia (ICGC-PACA-AU) cohort, data were obtained from the **Supplementary Material**  Click here for additional data file
Genes (258): BMP1, BMP10, BMP15, BMP2, BMP2K, BMP3, BMP4, BMP5, BMP6, BMP7, BMP8A, BMP8B, BMPER, BMPR1A, BMPR1B, BMPR2, CCL1, CCL11, CCL13, CCL14, CCL15, CCL16, CCL17, CCL18, CCL19, CCL2, CCL20, CCL21, CCL22, CCL23, CCL24, CCL25, CCL26, CCL27, CCL28, CCL3, CCL3L1, CCL3L3, CCL4, CCL5, CCL7, CCL8, CCR1, CCR10, CCR2, CCR3, CCR4, CCR5, CCR6, CCR7, CCR8, CCR9, CCRL2, CSF1, CSF1R, CSF2, CSF2RA, CSF2RB, CSF3, CSF3R, CX3CL1, CX3CR1, CXCL1, CXCL10, CXCL11, CXCL12, CXCL13, CXCL14, CXCL16, CXCL17, CXCL2, CXCL3, CXCL5, CXCL6, CXCL8, CXCL9, CXCR1, CXCR2, CXCR3, CXCR4, CXCR5, CXCR6, EPO, EPOR, HACL2, IFNA1, IFNA10, IFNA13, IFNA14, IFNA16, IFNA17, IFNA2, IFNA21, IFNA4, IFNA5, IFNA6, IFNA7, IFNA8, IFNAR1, IFNAR2, IFNB1, IFNE, IFNG, IFNGR1, IFNGR2, IFNK, IFNL1, IFNL2, IFNL3, IFNLR1, IFNW1, IL10, IL10RA, IL10RB, IL11, IL11RA, IL12A, IL12B, IL12RB1, IL12RB2, IL13, IL13RA1, IL13RA2, IL15, IL15RA, IL16, IL17A, IL17B, IL17C, IL17D, IL17F, IL17RA, IL17RB, IL17RC, IL17RD, IL17RE, IL17REL, IL18, IL18BP, IL18R1, IL18RAP, IL19, IL1A, IL1B, IL1R1, IL1R2, IL1RAP, IL1RAPL1, IL1RAPL2, IL1RN, IL2, IL20, IL20RA, IL20RB, IL21, IL21R, IL22, IL22RA1, IL22RA2, IL23A, IL23R, IL24, IL25, IL26, IL27, IL27RA, IL2RA, IL2RB, IL2RG, IL3, IL31, IL31RA, IL32, IL33, IL33R, IL34, IL36A, IL36B, IL36G, IL36R, IL36RN, IL37, IL38, IL3RA, IL4, IL4I1, IL4R, IL5, IL5RA, IL6, IL6R, IL6ST, IL7, IL7R, IL9, IL9R, ILDR1, ILDR2, ILF2, ILF3, ILK, ILKAP, NOCT, TGFA, TGFB1, TGFB1I1, TGFB2, TGFB3, TGFBI, TGFBR1, TGFBR2, TGFBR3, TGFBRAP1, TIPE1, TIPE2, TIPE3, TNF, TNFAIP1, TNFAIP2, TNFAIP3, TNFAIP6, TNFAIP8, TNFRSF10A, TNFRSF10B, TNFRSF10C, TNFRSF10D, TNFRSF11A, TNFRSF11B, TNFRSF12A, TNFRSF13B, TNFRSF13C, TNFRSF14, TNFRSF17, TNFRSF18, TNFRSF19, TNFRSF1A, TNFRSF1B, TNFRSF21, TNFRSF25, TNFRSF4, TNFRSF6B, TNFRSF8, TNFRSF9, TNFSF10, TNFSF11, TNFSF12, TNFSF12-TNFSF13, TNFSF13, TNFSF13B, TNFSF14, TNFSF15, TNFSF18, TNFSF4, TNFSF8, TNFSF9, TPO, XCL1, XCL2

Column: DataSheet_1.xlsx-ST-B-Unnamed_22
Caption: 2021. For the ICGC-Pancreatic Cancer - Australia (ICGC-PACA-AU) cohort, data were obtained from the **Supplementary Material**  Click here for additional data file
Genes (15): ABRAXAS2, ARHGEF1, BACH2, CYBA, CYBB, CYBC1, ENTPD1, FBXO7, GRSF1, HSP90AA1, LRIG1, NBEAL2, NCF2, SPNS2, TBC1D22A

Column: DataSheet_1.xlsx-ST-B-Unnamed_23
Caption: 2021. For the ICGC-Pancreatic Cancer - Australia (ICGC-PACA-AU) cohort, data were obtained from the **Supplementary Material**  Click here for additional data file
Genes (7): ABHD17A, DPH6, IRF1, IRF7, NHERF2, PIK3CG, RNF10

Column: DataSheet_1.xlsx-ST-B-Unnamed_24
Caption: 2021. For the ICGC-Pancreatic Cancer - Australia (ICGC-PACA-AU) cohort, data were obtained from the **Supplementary Material**  Click here for additional data file
Genes (15): CCL5, CD19, CD8B, CXCL10, CXCL13, CXCL9, GNLY, GZMB, IFNG, IL12A, IL12B, IRF1, PRF1, STAT1, TBX21

Column: DataSheet_1.xlsx-ST-B-Unnamed_25
Caption: 2021. For the ICGC-Pancreatic Cancer - Australia (ICGC-PACA-AU) cohort, data were obtained from the **Supplementary Material**  Click here for additional data file
Genes (32): ANO1, ANXA2, AURKA, CCNB1, CDH3, DKK1, ECT2, EPS8, FERMT1, IGFBP2, INPP4B, ITGA3, ITGB6, KRT19, KRT7, LAMC2, LDHA, MMP28, MSLN, MUC16, PLAAT4, PRKCI, PSCA, PTPRR, RACGAP1, S100A2, SAMD9, SERPINB5, SULF2, TOP2A, TPX2, TSPAN7

Column: DataSheet_1.xlsx-ST-B-Unnamed_26
Caption: 2021. For the ICGC-Pancreatic Cancer - Australia (ICGC-PACA-AU) cohort, data were obtained from the **Supplementary Material**  Click here for additional data file
Genes (40): AIM2, ANXA1, BLNK, BST2, CCND1, CD14, CD276, CD44, CXCL10, CXCL9, HMOX1, ICAM1, IFIT1, IFIT2, IFIT3, IFITM3, IL1RN, IL33, ISG15, ITGA2, LGMN, MMP7, MX1, MX2, NOX1, OAS1, OAS2, OAS3, PLA2G2A, PLA2G2D, PLAT, PLAUR, PPARG, PTGES, REL, RETNLB, SCARB1, TIRAP, TLR2, TNFRSF12A

Column: DataSheet_1.xlsx-ST-B-Unnamed_27
Caption: 2021. For the ICGC-Pancreatic Cancer - Australia (ICGC-PACA-AU) cohort, data were obtained from the **Supplementary Material**  Click here for additional data file
Genes (26): CCL2, CD200, CD27, CD274, CD276, CD40, CD47, CSF1R, CSF2, CTLA4, IDO1, IL15, IL2, IL21, KIR3DL1, KLRC1, LAG3, PDCD1, TEK, TLR3, TLR7, TLR9, TNFRSF18, TNFRSF4, TNFRSF9, VEGFA

Column: DataSheet_1.xlsx-ST-B-Unnamed_28
Caption: 2021. For the ICGC-Pancreatic Cancer - Australia (ICGC-PACA-AU) cohort, data were obtained from the **Supplementary Material**  Click here for additional data file
Genes (12): ADK, BTLA, CD96, HAVCR2, HHLA2, NCR3LG1, NT5E, SIRPA, STING1, TIGIT, VSIR, VTCN1

Column: DataSheet_1.xlsx-ST-B-Unnamed_29
Caption: 2021. For the ICGC-Pancreatic Cancer - Australia (ICGC-PACA-AU) cohort, data were obtained from the **Supplementary Material**  Click here for additional data file
Genes (7): CTLA4, CXCL13, HAVCR2, LAG3, LAYN, PDCD1, TIGIT

Column: DataSheet_1.xlsx-ST-B-Unnamed_30
Caption: 2021. For the ICGC-Pancreatic Cancer - Australia (ICGC-PACA-AU) cohort, data were obtained from the **Supplementary Material**  Click here for additional data file
Genes (8): CCL3, CCL4, CST7, GZMA, GZMB, IFNG, NKG7, PRF1

Column: DataSheet_1.xlsx-ST-B-Unnamed_31
Caption: 2021. For the ICGC-Pancreatic Cancer - Australia (ICGC-PACA-AU) cohort, data were obtained from the **Supplementary Material**  Click here for additional data file
Genes (89): ADAM15, ADCY4, AFAP1L1, ANGPT2, APOLD1, APP, ARHGAP29, CAVIN2, CCL14, CD34, CD9, CDH5, CLDN5, COL4A1, DIPK2B, DOCK9, DYSF, ECE1, ECSCR, EFNA1, EGFL7, ELK3, EMCN, ERG, ESAM, F2RL3, F8, FABP4, FLT4, FXYD6, GFOD2, GNG11, GPR146, HAPLN3, HSPG2, HYAL2, ID1, IL3RA, ITGB4, JUP, KDR, LDB2, LIMS3, LYVE1, MALL, MATN2, MMRN1, MMRN2, MYCT1, NOS3, NPDC1, PDE2A, PDGFA, PECAM1, PIEZO1, PKP4, PLA2G4C, PLVAP, PODXL, PPM1F, PRCP, PTPRB, RAI14, RAMP2, RAMP3, RASA4, RBP1, RGL2, RGS16, RHOJ, ROBO4, S1PR1, SEMA3A, SLCO2A1, SMAD1, SYT15, TEK, TFPI, TGFBR2, TGM2, THBD, TIE1, TM4SF18, TNFAIP1, TSPAN15, TSPAN18, TSPAN7, VWF, ZNF521

Column: DataSheet_1.xlsx-ST-B-Unnamed_32
Caption: 2021. For the ICGC-Pancreatic Cancer - Australia (ICGC-PACA-AU) cohort, data were obtained from the **Supplementary Material**  Click here for additional data file
Genes (36): ACVRL1, ADGRA2, ANGPT1, APOD, C3, C3AR1, C6, CCR2, CLIC4, CMA1, COL15A1, COL4A3, CXCL12, CYP1B1, ECSCR, ELK3, ENPEP, EPAS1, GJA5, GNA13, GREM1, HAND2, HDAC9, HIF1A, HIPK1, ITGAV, ITGB1, JAM3, MAP3K7, MEOX2, NRP1, PIK3CA, PIK3CG, PLXDC1, PLXND1, PTEN

Column: DataSheet_1.xlsx-ST-B-Unnamed_33
Caption: 2021. For the ICGC-Pancreatic Cancer - Australia (ICGC-PACA-AU) cohort, data were obtained from the **Supplementary Material**  Click here for additional data file
Genes (108): ACTRT3, ADH5, ALX1, APLP1, ARMC9, ARMCX2, ASCC3, ATP11C, BBS9, BCKDHB, BMPR1A, BOD1, C14orf119, CCL26, CDC123, CDH6, CENPH, CENPI, CPSF3, DACT1, DCUN1D5, DDX1, DHX15, DIAPH3, DIMT1, DLGAP5, DNMT3B, DPH3, DTD1, EIF2AK4, EIF2B3, ERCC2, FANCB, FGF2, FST, FZD2, GARS1, GBE1, GDF3, GNL2, GPR176, GPX8, HAS2, HAT1, HAUS1, HAUS6, HDAC2, HDX, HESX1, HMGA2, HTR7, IARS1, ICMT, IGF2BP1, INHBE, IPO5, KIF20A, KIF7, LIN28B, MED20, MIS18A, MMADHC, MRPL3, MSH6, MTHFD1L, MTHFD2, MTREX, MYCN, NMNAT2, NREP, ORC1, OSTC, PAICS, PDHB, PFAS, PLAA, PLRG1, RAB3B, RAD1, RARS1, RARS2, RIOK2, ROR1, RPF2, RRAS2, RTRAF, SAMM50, SEC11A, SIRAL1, SLC24A1, SLC25A3, SNRPD3, SNX8, SOHLH2, TBC1D16, TBCE, TET1, TEX10, TM2D2, TRIM24, TRNT1, TRPC4, UBE2K, UGGT2, UTP6, XPOT, XRCC5, XXYLT1

Column: DataSheet_1.xlsx-ST-B-Unnamed_34
Caption: 2021. For the ICGC-Pancreatic Cancer - Australia (ICGC-PACA-AU) cohort, data were obtained from the **Supplementary Material**  Click here for additional data file
Genes (15): CCN2, CDH11, CXCL12, CXCL8, FERMT2, HGF, IL1B, IL6, LGALS1, MMP3, NGFR, PAK1, PALD1, S100A4, VEGFA

Column: DataSheet_1.xlsx-ST-B-Unnamed_35; DataSheet_1.xlsx-ST12-Unnamed_9
Caption: 2021. For the ICGC-Pancreatic Cancer - Australia (ICGC-PACA-AU) cohort, data were obtained from the **Supplementary Material**  Click here for additional data file
Genes (200): ACKR3, ADM, ADORA2B, AK4, AKAP12, ALDOA, ALDOB, ALDOC, AMPD3, ANGPTL4, ANKZF1, ANXA2, ATF3, ATP7A, B3GALT6, B4GALNT2, BCAN, BCL2, BGN, BHLHE40, BNIP3L, BRS3, BTG1, CA12, CASP6, CAV1, CAVIN1, CAVIN3, CCN1, CCN2, CCN5, CCNG2, CDKN1A, CDKN1B, CDKN1C, CHST2, CHST3, CITED2, COL5A1, CP, CSRP2, CXCR4, DCN, DDIT3, DDIT4, DPYSL4, DTNA, DUSP1, EDN2, EFNA1, EFNA3, EGFR, ENO1, ENO2, ENO3, ERO1A, ERRFI1, ETS1, EXT1, F3, FAM162A, FBP1, FOS, FOSL2, FOXO3, GAA, GALK1, GAPDH, GAPDHS, GBE1, GCK, GCNT2, GLRX, GPC1, GPC3, GPC4, GPI, GRHPR, GYS1, HACL2, HAS1, HDLBP, HEXA, HK1, HK2, HMOX1, HOXB9, HS3ST1, HSPA5, IDS, IER3, IGFBP1, IGFBP3, IL6, INHA, IRS2, ISG20, JMJD6, JUN, KDELR3, KDM3A, KIF5A, KLF6, KLF7, KLHL24, LALBA, LARGE1, LDHA, LDHC, LOX, LXN, MAFF, MAP3K1, MIF, MT1E, MT2A, MXI1, MYH9, NAGK, NCAN, NDRG1, NDST1, NDST2, NEDD4L, NFIL3, NOCT, NR3C1, P4HA1, P4HA2, PAM, PCK1, PDGFB, PDK1, PDK3, PFKFB3, PFKL, PFKP, PGAM2, PGF, PGK1, PGM1, PGM2, PHKG1, PIM1, PKLR, PKP1, PLAC8, PLAUR, PLIN2, PNRC1, PPARGC1A, PPFIA4, PPP1R15A, PPP1R3C, PRDX5, PRKCA, PYGM, RBPJ, RORA, RRAGD, S100A4, SAP30, SCARB1, SDC2, SDC3, SDC4, SELENBP1, SERPINE1, SIAH2, SLC25A1, SLC2A1, SLC2A3, SLC2A5, SLC37A4, SLC6A6, SRPX, STBD1, STC1, STC2, SULT2B1, TES, TGFB3, TGFBI, TGM2, TIPARP, TKTL1, TMEM45A, TNFAIP3, TPBG, TPD52, TPI1, TPST2, UGP2, VEGFA, VHL, VLDLR, WSB1, XPNPEP1, ZFP36, ZNF292

Column: DataSheet_1.xlsx-ST-B-Unnamed_36
Caption: 2021. For the ICGC-Pancreatic Cancer - Australia (ICGC-PACA-AU) cohort, data were obtained from the **Supplementary Material**  Click here for additional data file
Genes (302): A2M, ACAN, ACTN1, ADAM10, ADAM12, ADAM15, ADAM17, ADAM19, ADAM8, ADAM9, ADAMTS1, ADAMTS14, ADAMTS16, ADAMTS18, ADAMTS2, ADAMTS3, ADAMTS4, ADAMTS5, ADAMTS8, ADAMTS9, AGRN, APP, ASPN, BCAN, BGN, BMP1, BMP10, BMP2, BMP4, BMP7, BSG, CAPN1, CAPN10, CAPN11, CAPN12, CAPN13, CAPN14, CAPN15, CAPN2, CAPN3, CAPN5, CAPN6, CAPN7, CAPN8, CAPN9, CAPNS1, CAPNS2, CASK, CASP3, CAST, CD151, CD44, CD47, CDH1, CEACAM1, CEACAM6, CEACAM8, CMA1, COL10A1, COL11A1, COL11A2, COL12A1, COL13A1, COL14A1, COL15A1, COL16A1, COL17A1, COL18A1, COL19A1, COL1A1, COL1A2, COL20A1, COL21A1, COL22A1, COL23A1, COL24A1, COL25A1, COL26A1, COL27A1, COL28A1, COL2A1, COL3A1, COL4A1, COL4A2, COL4A3, COL4A4, COL4A5, COL4A6, COL5A1, COL5A2, COL5A3, COL6A1, COL6A2, COL6A3, COL6A5, COL6A6, COL7A1, COL8A1, COL8A2, COL9A1, COL9A2, COL9A3, COLGALT1, COLGALT2, COMP, CRTAP, CTRB1, CTRB2, CTSB, CTSD, CTSG, CTSK, CTSL, CTSS, CTSV, DAG1, DCN, DDR1, DDR2, DMD, DMP1, DSPP, DST, EFEMP1, EFEMP2, ELANE, ELN, EMILIN1, EMILIN2, EMILIN3, F11R, FBLN1, FBLN2, FBLN5, FBN1, FBN2, FBN3, FGA, FGB, FGF2, FGG, FMOD, FN1, FURIN, GDF5, HAPLN1, HSPG2, HTRA1, IBSP, ICAM1, ICAM2, ICAM3, ICAM4, ICAM5, ITGA1, ITGA10, ITGA11, ITGA2, ITGA2B, ITGA3, ITGA4, ITGA5, ITGA6, ITGA7, ITGA8, ITGA9, ITGAD, ITGAE, ITGAL, ITGAM, ITGAV, ITGAX, ITGB1, ITGB2, ITGB3, ITGB4, ITGB5, ITGB6, ITGB7, ITGB8, JAM2, JAM3, KDR, KLK2, KLK7, KLKB1, LAMA1, LAMA2, LAMA3, LAMA4, LAMA5, LAMB1, LAMB2, LAMB3, LAMC1, LAMC2, LAMC3, LOX, LOXL1, LOXL2, LOXL3, LOXL4, LRP4, LTBP1, LTBP2, LTBP3, LTBP4, LUM, MADCAM1, MATN1, MATN3, MATN4, MFAP1, MFAP2, MFAP3, MFAP4, MFAP5, MMP1, MMP10, MMP11, MMP12, MMP13, MMP14, MMP15, MMP16, MMP17, MMP19, MMP2, MMP20, MMP24, MMP25, MMP3, MMP7, MMP8, MMP9, MMRN1, MUSK, NCAM1, NCAN, NCSTN, NID1, NID2, NRXN1, NTN4, OPTC, P3H1, P3H2, P3H3, P4HA1, P4HA2, P4HA3, P4HB, PCOLCE, PCOLCE2, PDGFA, PDGFB, PECAM1, PHYKPL, PLEC, PLG, PLOD1, PLOD2, PLOD3, PPIB, PRKCA, PRSS1, PRSS2, PSEN1, PTPRS, PXDN, SCUBE1, SCUBE3, SDC1, SDC2, SDC3, SDC4, SERPINE1, SERPINH1, SH3PXD2A, SPARC, SPOCK3, SPP1, TGFB1, TGFB2, TGFB3, THBS1, TIMP1, TIMP2, TLL1, TLL2, TMPRSS6, TNC, TNN, TNR, TNXB, TPSAB1, TRAPPC4, TTR, VCAM1, VCAN, VTN, VWF

Column: DataSheet_1.xlsx-ST-B-Unnamed_37
Caption: 2021. For the ICGC-Pancreatic Cancer - Australia (ICGC-PACA-AU) cohort, data were obtained from the **Supplementary Material**  Click here for additional data file
Genes (140): A2M, ACAN, ADAM10, ADAM15, ADAM17, ADAM8, ADAM9, ADAMTS1, ADAMTS16, ADAMTS18, ADAMTS4, ADAMTS5, ADAMTS8, ADAMTS9, BCAN, BMP1, BSG, CAPN1, CAPN10, CAPN11, CAPN12, CAPN13, CAPN14, CAPN15, CAPN2, CAPN3, CAPN5, CAPN6, CAPN7, CAPN8, CAPN9, CAPNS1, CAPNS2, CASP3, CAST, CD44, CDH1, CMA1, COL10A1, COL11A1, COL11A2, COL12A1, COL13A1, COL14A1, COL15A1, COL16A1, COL17A1, COL18A1, COL19A1, COL1A1, COL1A2, COL23A1, COL25A1, COL26A1, COL2A1, COL3A1, COL4A1, COL4A2, COL4A3, COL4A4, COL4A5, COL4A6, COL5A1, COL5A2, COL5A3, COL6A1, COL6A2, COL6A3, COL6A5, COL6A6, COL7A1, COL8A1, COL8A2, COL9A1, COL9A2, COL9A3, CTRB1, CTRB2, CTSB, CTSD, CTSG, CTSK, CTSL, CTSS, CTSV, DCN, ELANE, ELN, FBN1, FBN2, FBN3, FN1, FURIN, HSPG2, HTRA1, KLK2, KLK7, KLKB1, LAMA3, LAMA5, LAMB1, LAMB3, LAMC1, LAMC2, MMP1, MMP10, MMP11, MMP12, MMP13, MMP14, MMP15, MMP16, MMP17, MMP19, MMP2, MMP20, MMP24, MMP25, MMP3, MMP7, MMP8, MMP9, NCSTN, NID1, OPTC, PHYKPL, PLG, PRSS1, PRSS2, PSEN1, SCUBE1, SCUBE3, SPOCK3, SPP1, TIMP1, TIMP2, TLL1, TLL2, TMPRSS6, TPSAB1

Column: DataSheet_1.xlsx-ST-B-Unnamed_38
Caption: 2021. For the ICGC-Pancreatic Cancer - Australia (ICGC-PACA-AU) cohort, data were obtained from the **Supplementary Material**  Click here for additional data file
Genes (200): ABI3BP, ACTA2, ADAM12, ANPEP, APLP1, AREG, BASP1, BDNF, BGN, BMP1, CADM1, CALD1, CALU, CAP2, CAPG, CCN1, CCN2, CD44, CD59, CDH11, CDH2, CDH6, COL11A1, COL12A1, COL16A1, COL1A1, COL1A2, COL3A1, COL4A1, COL4A2, COL5A1, COL5A2, COL5A3, COL6A2, COL6A3, COL7A1, COL8A2, COLGALT1, COMP, COPA, CRLF1, CTHRC1, CXCL1, CXCL12, CXCL6, CXCL8, DAB2, DCN, DKK1, DPYSL3, DST, ECM1, ECM2, EDIL3, EFEMP2, ELN, EMP3, ENO2, FAP, FAS, FBLN1, FBLN2, FBLN5, FBN1, FBN2, FERMT2, FGF2, FLNA, FMOD, FN1, FOXC2, FSTL1, FSTL3, FUCA1, FZD8, GADD45A, GADD45B, GAS1, GEM, GJA1, GLIPR1, GPC1, GPX7, GREM1, HTRA1, ID2, IGFBP2, IGFBP3, IGFBP4, IL15, IL32, IL6, INHBA, ITGA2, ITGA5, ITGAV, ITGB1, ITGB3, ITGB5, JUN, LAMA1, LAMA2, LAMA3, LAMC1, LAMC2, LGALS1, LOX, LOXL1, LOXL2, LRP1, LRRC15, LUM, MAGEE1, MATN2, MATN3, MCM7, MEST, MFAP5, MGP, MMP1, MMP14, MMP2, MMP3, MSX1, MXRA5, MYL9, MYLK, NID2, NNMT, NOTCH2, NT5E, NTM, OXTR, P3H1, PCOLCE, PCOLCE2, PDGFRB, PDLIM4, PFN2, PLAUR, PLOD1, PLOD2, PLOD3, PMEPA1, PMP22, POSTN, PPIB, PRRX1, PRSS2, PTHLH, PTX3, PVR, QSOX1, RGS4, RHOB, SAT1, SCG2, SDC1, SDC4, SERPINE1, SERPINE2, SERPINH1, SFRP1, SFRP4, SGCB, SGCD, SGCG, SLC6A8, SLIT2, SLIT3, SNAI2, SNTB1, SPARC, SPOCK1, SPP1, TAGLN, TFPI2, TGFB1, TGFBI, TGFBR3, TGM2, THBS1, THBS2, THY1, TIMP1, TIMP3, TNC, TNFAIP3, TNFRSF11B, TNFRSF12A, TPM1, TPM2, TPM4, VCAM1, VCAN, VEGFA, VEGFC, VIM, WIPF1, WNT5A

Column: DataSheet_1.xlsx-ST-B-Unnamed_39
Caption: 2021. For the ICGC-Pancreatic Cancer - Australia (ICGC-PACA-AU) cohort, data were obtained from the **Supplementary Material**  Click here for additional data file
Genes (510): ABI1, ACHE, ACVRL1, ADAMTS1, ADAMTS8, ADGRB1, ADRA1A, ADRA1B, ADRA1D, ADRA2A, AGGF1, AIF1, AIMP1, ALOX12, ALOX15B, ANG, APC, APPL1, APPL2, AREG, ARHGEF1, ARHGEF2, ARTN, ATP5IF1, ATP8A2, B4GALT7, BAP1, BCAR1, BCAT1, BIN1, BLZF1, BMI1, BMP10, BMPR2, BNC1, BNIPL, BRCA1, BRCA2, BST2, BTC, BTG1, BTG2, BTG3, BTG4, BUB1, BUB1B, BUB3, CADM1, CALCA, CAPN1, CAPNS1, CBFA2T2, CBFA2T3, CCDC88A, CCKBR, CCL14, CCL23, CCL3L3, CCN1, CD160, CD164, CD24, CD274, CD276, CD28, CD33, CD3E, CD40LG, CD47, CD70, CD74, CD79A, CD81, CD86, CDC123, CDC14A, CDC16, CDC25A, CDC25B, CDC25C, CDC27, CDC6, CDC7, CDCA7, CDH13, CDK10, CDK11B, CDK13, CDK2, CDK3, CDK4, CDK5, CDK5R1, CDK6, CDK7, CDK9, CDKN1A, CDKN1C, CDKN2A, CDKN2B, CDKN2C, CDKN2D, CDKN3, CEP43, CGREF1, CGRRF1, CHEK1, CHRM1, CHRM3, CHRM4, CHRM5, CHRNA10, CHRNA7, CIAO1, CKLF, CKS1B, CKS2, CLEC11A, CLK1, CNOT8, COL18A1, COL4A3, CREG1, CRIP1, CRIPTO, CRTAM, CSE1L, CSF1, CSF1R, CSF3, CTBP1, CTBP2, CTF1, CTNNBIP1, CUL1, CUL2, CUL3, CUL4A, CUL5, CXCL1, CXCL10, CXCL5, CXCL8, CXCR2, DAB2, DCTN2, DDX11, DERL2, DHPS, DKC1, DLEC1, DLG1, DLG5, DNAJA2, DNPH1, DRC4, DTYMK, DUSP22, E2F1, E4F1, EBI3, EDN1, EEF1E1, EGFR, EGR4, EHF, EID2, EIF2AK2, EIF5A, EIF5A2, ELANE, ELF4, ELF5, ELN, EMP1, EMP2, EMP3, ENPEP, ENPP7, EPGN, EPHB4, EPS15, EPS8, ERBB2, ERBB4, EREG, ERF, ERG, ETS1, EVI5, FABP3, FABP6, FABP7, FASTKD4, FES, FGF10, FGF18, FGF4, FGF5, FGF6, FGF7, FGFBP1, FLT1, FLT3, FLT3LG, FLT4, FOSL1, FOXO4, FOXP3, FRK, FSCN1, FTH1, FYRD1, FZD3, GAB1, GAS6, GCG, GFI1B, GHRL, GLI1, GLI2, GLMN, GLP2R, GML, GNL3, GNRH1, GPC4, GPNMB, GPX1, GTPBP4, HCLS1, HDGF, HELLS, HGS, HOXC10, HTR1A, ICOSLG, IFITM1, IFNL1, IFRD2, IGF1, IGF1R, IGFBP4, IGFBP6, IGFBP7, IL11, IL12B, IL12RB1, IL12RB2, IL15, IL15RA, IL18, IL1A, IL1B, IL2, IL21, IL27, IL2RA, IL3, IL31RA, IL4, IL5RA, IL6, IL6R, IL7, IL9, IL9R, ING1, ING4, ING5, INHA, INSIG1, INSL4, IRF2, ISG20, JAG2, KAT2B, KHDRBS1, KIF15, KIF2C, KITLG, KLF10, KLF11, KLF4, KLK8, KRT16, KRT2, KRT4, LAMA1, LAMB1, LAMC1, LAMP3, LDOC1, LGI1, LIF, LMO1, LRP1, LRP5, LRPAP1, LST1, LY86, LYN, MAGED1, MAP3K11, MAPRE1, MAPRE2, MARK4, MAS1, MATK, MCTS1, MDM2, MDM4, MFN2, MIA, MIF, MKI67, MNAT1, MNT, MPL, MS4A2, MST1R, MT3, MTCP1, MXD1, MXD4, MXI1, MYC, MYO16, NAA35, NAB2, NAMPT, NANOG, NAP1L1, NASP, NCK1, NCK2, NDN, NDP, NDUFS4, NF1, NF2, NME1, NME2, NOP2, NOTCH2, NOX4, NPM1, NPY, NR6A1, NRDC, NRP1, NUDC, NUP62, OPRM1, OSM, OSMR, PA2G4, PAWR, PCNA, PDAP1, PDF, PDGFA, PDGFRA, PDS5B, PDZK1, PEMT, PGF, PIM1, PIM2, PLAAT4, PLG, PLK1, POLA1, POU1F1, POU3F2, PPARD, PPM1D, PRDM4, PRDX1, PRG4, PRKD1, PRKRA, PRL, PRMT5, PROK2, PRTN3, PTCH1, PTEN, PTHLH, PTK2B, PTN, PTPRC, PYY, QSOX1, RACGAP1, RAF1, RAPGEF3, RARRES1, RASGRP4, RBBP4, RBBP7, RBFOX2, REG1A, REG1B, REG3A, RERG, RHOG, RPS27, RPS4X, RUNX3, S100A11, S100B, S1PR2, S1PR3, SCG2, SCIN, SERPINF1, SERTAD1, SESN1, SFN, SFTPD, SIPA1, SIRPG, SKP2, SLAMF1, SLC29A2, SPDYA, SPEG, SPHK1, SPOCK1, SRA1, SSR1, SST, SSTR1, SSTR2, SSTR3, SSTR4, SSTR5, STAMBP, STIL, SYK, TACSTD2, TAL1, TBC1D8, TBX2, TBX3, TBX5, TCF19, TCFL5, TCIRG1, TENM1, TFDP1, TGFA, TGFB1I1, TGFB2, TGFBI, TGFBR1, TGFBR2, THAP12, THPO, TIMELESS, TIMP1, TIPIN, TM4SF4, TNFRSF11A, TNFRSF17, TNFRSF8, TNFRSF9, TNFSF12, TNFSF13, TNFSF13B, TNFSF15, TNFSF4, TNFSF8, TNFSF9, TOB1, TOB2, TP53, TP53I11, TPX2, TRAIP, TRIB1, TRIM27, TSC1, TSHR, TSPAN31, TSPO, TSPY1, TTK, TUSC2, TXN, UBE2V2, UBR5, UHRF1, UHRF2, UMOD, USP8, UTP20, VEGFA, VEGFB, VEGFD, VHL, VIP, VIPR1, VTI1B, WARS1, ZEB1, ZFP36L2, ZMYND11, ZPR1
